Paper: PMC10336557
Source: Rummagene, which extracts columns of genes from supplementary tables. Genes are given as human symbols even where the study used another organism, and not in the table's order.

Column: zookeys-1168-387_article-105328__.pdf-2-Unnamed_0
Genes (13): MT-ATP6, MT-CO1, MT-ND1, MT-ND6, MT-ND4, MT-ND2, MT-ND3, MT-CO3, MT-ND4L, MT-CO2, MT-ND5, MT-CYB, MT-ATP8
